Source: Rummagene, which extracts columns of genes from supplementary tables. Genes are given as human symbols even where the study used another organism, and not in the table's order.

Genes (15): AIM2, CNPY3, ERG, GSDMA, GSDMB, GSDMD, GSDME, HSPA8, IFI16, NEDD4, NLRC4, NLRP3, RIPK1, STAT3, STK11
Column: main.nxml-Table_1-Protein

Genes (29): BRCC3, CBLB, CDC20, EP300, HUWE1, MUL1, NEDD4, OTUD4, PAK1, PLK1, PRKN, PTEN, PTPA, RNF125, SENP3, SIRT1, SIRT2, SIRT3, SYVN1, TRIM21, TRIM24, TRIM28, UBE2I, UBE2L3, USP14, USP24, USP9X, ZDHHC12, ZDHHC7
Column: main.nxml-Table_1-Modifying_enzyme

Paper: PMC11564932
